Paper: PMC10765122
Gene lists read by software from the paper's tables and supplementary files (Rummagene). Names were converted to human gene symbols, whatever the organism studied; row order is not kept.

Column: OncolRes-32-31404.nxml--Iron_metabolism_process
Caption: STEAP3, and LTF in this process was associated with improved OS in ovarian cancer (**Table 3**)  DIMP and OS of ovarian cancerIron importCPCYBRD1SLC11A2FECHSLC46A1SLC25A28LRP2STEAP3STEAP2TFR2TFRCSLC22A17TFHEPHSLC25A37LTFSLC39A14SLC48A1PCBP1PCBP2Iron regulationHIF1AHFEGPIMTF1BMP6HAMPHMOX1HMOX2ACO1Iron exportFLVCR1FLVCR2SLC40A1MON1AIron storageFTH1Iron utilizationABCB7ALADALAS1ALAS2FXNHMBSPPOXURODUROSISCUISCA1CIAO1CPOX
Genes (47): ALAS1, CYBRD1, SLC39A14, LRP2, HMBS, MTF1, ACO1, SLC46A1, STEAP2, FTH1, ALAS2, PPOX, HFE, HIF1A, STEAP3, FLVCR2, BMP6, TF, SLC11A2, HAMP, SLC40A1, SLC25A37, LTF, HMOX2, CPOX, FECH, PCBP2, ABCB7, SLC48A1, ISCU, ALAD, PCBP1, SLC22A17, SLC25A28, TFRC, HEPH, HMOX1, MON1A, UROS, FLVCR1, FXN, TFR2, GPI, CIAO1, UROD, ISCA1, CP
